Gene lists read by software from the paper's tables and supplementary files (Rummagene). Names were converted to human gene symbols, whatever the organism studied; row order is not kept.

Genes (27): CASC3 CDC6 CDK12 CSF3 ERBB2 GJD3 GRB7 GSDMA GSDMB IKZF3 MED1 MED24 MIEN1 MSL1 NEUROD2 NR1D1 ORMDL3 PGAP3 PPP1R1B PSMD3 RAPGEFL1 RARA STARD3 TCAP THRA TOP2A WIPF2
Column: 13073_2022_1114_MOESM2_ESM.xlsx-URECA_AAonly_finalRegionWide_Re-Gene
Caption: cis genes. To test this hypothesis, we extracted processed RNA-seq data [39] for the **2**  Additional file 2. Region-wide eQTL results in airway epithelial cells from 189 African American children in the URECA cohort

Paper: PMC9520885
